Paper: PMC5140774
Gene lists read by software from the paper's tables and supplementary files (Rummagene). Names were converted to human gene symbols, whatever the organism studied; row order is not kept.

Column: NIHMS779390-supplement-5.xlsx-HALLMARK_MYC_TARGETS_V2-Unnamed_1
Caption: regulated by MYC were negatively enriched in CASZ1b overexpressed cells (Fig. 5B, right panel; **Supplementary Table 4**)
Genes (46): BYSL, CBX3, CDK4, DDX18, DUSP2, EXOSC5, FASTKD4, GNL3, GRWD1, HK2, HSPD1, HSPE1, IMP4, IPO4, LAS1L, MAP3K6, MCM4, MCM5, MPHOSPH10, MYBBP1A, MYC, NIP7, NOC4L, NOLC1, NPM1, PA2G4, PES1, PHB1, PLK1, PPAN, PPRC1, PRMT3, PUS1, RABEPK, RCL1, SLC19A1, SORD, SRM, SUPV3L1, TCOF1, TFB2M, TMEM97, UNG, UTP20, WDR43, WDR74

Column: NIHMS779390-supplement-2.xlsx-Sheet1-Unnamed_1
Caption: 24 hr (Tet+), 483 genes were commonly regulated by CASZ1b in SY5YtetCASZ1b three replicates (**Supplementary Table 1**)
Genes (465): AASS, ACOX2, ACTN1, ACTN3, ACTRT3, ADAMTS1, ADAMTS3, ADAMTS9, ADAMTSL2, ADAMTSL5, ADGRG2, ADRA2A, AFAP1L1, AGT, AHNAK2, AK5, ALDH1L1, ALK, ALPK1, ANK3, ANKRD45, ANXA3, APOA1, APOC1, APOE, ARHGAP22, ARHGAP23, ARHGAP26, ARHGDIB, ARHGEF26, ARID5B, ARL4D, ARSJ, ASIC1, ASPNAT, ATF3, ATP2A3, ATP7A, ATP8B3, B3GALT4, B4GALT6, BASP1, BATF3, BCAR3, BCL2, BDKRB2, BDNF, BLCAP, BMPR1B, BST2, BTG3, BTN3A3, C1QL1, C2CD4B, CACNB2, CACNG4, CALY, CAMP, CAMSAP3, CAPN12, CAPS, CASZ1, CAVIN1, CBFA2T2, CBFA2T3, CC2D2A, CCDC121, CCDC184, CCDC3, CCDC80, CD68, CD79B, CD9, CDH11, CDH23, CHADL, CHN1, CHRNA3, CHST11, CHST15, CIBAR2, CLDN4, CLIC3, CLSTN2, CLU, CNKSR3, CNN1, CNTN2, COL13A1, COL3A1, COL4A1, COL4A2, COL8A2, COLQ, CORO2A, COX6B2, CPEB4, CPED1, CPS1, CRABP2, CRYBB1, CSRNP3, CT47A11, CTSB, CTSS, CTSV, CYB5R2, DACH1, DBH, DDC, DGKB, DKK2, DKK3, DLC1, DNAJC12, DNASE1L2, DOC2B, DOK7, DPYD, DRD2, DSCAML1, DTNA, DUSP5, DYNC1I1, DYSF, EBI3, ECEL1, EDNRA, EEF1D, EFR3A, EGLN3, ELAVL4, ELL2, EMP3, EPAS1, EPB41L4B, ERICH5, ESRRG, ETV1, EYA4, FAIM2, FAM124B, FAM222A, FBN1, FBP1, FBXO2, FGF1, FGL1, FKBP1B, FMNL1, FN1, FNDC5, FOXC1, FOXI3, FOXL1, FOXO1, FRMD3, FRMD6, FUT1, FZD4, FZD5, GAL3ST1, GALNT13, GAREM1, GATM, GCHFR, GDPD5, GGTA1, GJA1, GNG11, GNG2, GNG3, GNG8, GPBAR1, GPR68, GPX8, GUCY1A1, GULP1, GYG2, H2BC21, HAS3, HECW2, HIVEP3, HLA-DMA, HMGN5, HOPX, HPCA, HPCAL1, HRK, HS3ST2, HTR3A, HTR3B, HYAL1, IFI27, IFI30, IFITM3, IGF2, IGFBP3, IGFBP6, IGFBPL1, IL15, IL1B, IL7, INHBC, INPP5D, INS, IRX3, ISLR, ITGA6, ITPKA, ITPR3, IZUMO4, JAG2, KALRN, KAZALD1, KCND1, KCNG1, KCNH6, KCNK1, KCNK6, KDELR3, KIRREL3, KIT, KLHDC8A, KLHL29, KRT19, KRT80, L3MBTL3, LACTB, LAT2, LCP1, LDB3, LFNG, LHFPL3, LIMA1, LINGO2, LMO4, LPCAT2, LRBA, LRFN2, LRRC17, LRRN3, LRRTM1, LSP1, LUM, LYL1, MAN1C1, MAPK10, MB21D2, MDGA1, MFNG, MGARP, MICAL2, MMP23B, MMP28, MNMIP1, MOB3B, MORN5, MRAP2, MREG, MT1F, MVP, MYC, MYCN, MYO7B, MYORG, NAV1, NCOA7, NEBL, NGB, NGF, NGFR, NLGN3, NOD2, NOX3, NR2F2, NRG1, NRG2, NRP1, NRTN, NSG2, NT5E, NTNG1, NUDT22, OAF, OLFML2B, OLFML3, OPRM1, P2RY6, PACSIN1, PAQR6, PCDH1, PCDH18, PCDH7, PDE7B, PDGFRA, PDZK1, PEG10, PGAM2, PGBD5, PHLDA2, PITPNC1, PLAC1, PLD5, PLEK2, PLEKHA7, PLXNA2, PLXND1, PODXL, PPFIBP1, PPP1R13B, PPP1R14A, PPP2R2B, PRAP1, PRICKLE1, PRICKLE2, PRIMA1, PROCR, PROP1, PRPH, PRSS2, PRSS3, PRSS8, PTGDS, PTGER1, PTGER2, PTGIR, PTGS1, PTH1R, PTN, PTPN13, PTPRE, PTPRR, PTX3, PYGM, RAB27A, RAB3B, RAC2, RAI2, RAMP1, RAPGEF4, RARB, RARRES2, RASL10A, RFLNA, RGS16, RGS2, RGS20, RIMS1, RLN1, RNF32, ROR1, RORB, RORC, RPS6KA2, RRAS, RSPH1, RSPH4A, RSPH9, RTL5, RUBCN, RXRA, S100A13, S100A16, S100A2, S100A3, S100A4, S1PR3, SAMD9, SATB1, SCG2, SCN9A, SELENBP1, SEMA5B, SEMA6D, SERPINF1, SFXN3, SH2B3, SH3BP5, SH3RF3, SH3TC2, SHC1, SHISA5, SIRT4, SIX6, SLC16A14, SLC16A3, SLC18A1, SLC25A42, SLC35G1, SLC41A2, SLC6A15, SLC6A2, SLC8A3, SLITRK6, SMARCA2, SNCG, SOAT2, SOX2, SOX4, SPAG8, SPATA4, SPINK2, SPOCK2, SPON2, SPTB, SRPK3, ST3GAL6, ST6GAL2, STK17A, STK17B, STOM, SUSD2, SYBU, SYNGR4, SYTL1, TAC3, TBC1D10C, TBX3, TCF7, TES, TESC, TF, TFPI2, TGFB3, TGM2, TH, TIMP3, TLN2, TMC6, TMEM131L, TMEM139, TMEM150C, TMEM187, TMEM220, TMEM54, TMOD1, TMT1A, TMTC2, TNFRSF6B, TNNC1, TNNI2, TNXB, TOX, TPM1, TRH, TRIL, TRIM47, TRNP1, TSPAN8, TUBA4A, UNC80, VEGFA, VIPR2, VLDLR, VSTM2L, WFDC1, WFDC3, WFIKKN1, XPR1, XYLT1, ZDHHC22, ZMAT4, ZNF185, ZNF536

Column: NIHMS779390-supplement-4.xlsx-NEUROLOGICAL_SYSTEM_PROCESS-Unnamed_1
Caption: of an organism were positively enriched in CASZ1b overexpressed cells (Fig. 5B, left panel; **Supplementary Table 3**)
Genes (97): ABLIM1, ADORA2A, AKAP9, ALDH7A1, ALDH9A1, APOE, ATXN3, CD24, CD9, CHML, CHRNA4, CHRNA5, CHRNB1, CHRNB4, CNP, COCH, COL18A1, COLQ, CORT, CPLX1, CRYBB2, CRYM, CRYZ, CTNS, CYB5R4, DBH, DIAPH1, DNAJC19, DRD2, DRD4, EIF2B2, EIF2B4, EIF2B5, EML2, EYA1, FXN, GABARAP, GALR3, GCH1, GNAS, GSDME, GUCA1A, HCRT, HPRT1, HTR3A, HTR7, IQCB1, KCNMB1, KCNMB4, KCNQ2, KIF1B, LUM, MYO6, NDUFB9, NPFF, NPHP3, NPTN, NPY, OAT, OPA1, OTOF, PCDHB11, PCDHB14, PCDHB2, PCDHB9, PDE6B, PDE6D, PITPNA, PMP22, PPARD, QPRT, RABGGTB, RGS16, ROM1, RP2, SIX3, SIX6, SLC6A2, SOD1, SORD, SRI, STRN4, SYN1, SYPL1, SYT1, TBL1X, TIMM10, TIMM13, TIMM8B, TIMM9, TRPV2, UBB, UNC119, WDR1, WFS1, YWHAG, YWHAH
